Source: Rummagene, which extracts columns of genes from supplementary tables. Genes are given as human symbols even where the study used another organism, and not in the table's order.

Genes (6): C2, C3, C4A, C5, C6, C7
Column: turkjchem-45-6-1933.nxml--Atom
Caption: lengths, angles, and hydrogen bond details of the title compound are also presented in **Tables 2**  Selected bond lengths for H3LNNN.*C2C6N1C3C4C5N2C8O1C9N3

Genes (6): C2, C3, C4A, C5, C6, C9
Column: turkjchem-45-6-1933.nxml--Atom_1
Caption: lengths, angles, and hydrogen bond details of the title compound are also presented in **Tables 2**  Selected bond lengths for H3LNNN.*C2C6N1C3C4C5N2C8O1C9N3

Paper: PMC10734769
